Paper: PMC9615475
Gene lists read by software from the paper's tables and supplementary files (Rummagene). Names were converted to human gene symbols, whatever the organism studied; row order is not kept.

Column: CTM2-12-e1072-s001.xlsx-Sheet1-Unnamed_1
Caption: Supplementary material  Click here for additional data file
Genes (12): CTSW, GZMA, CST7, GZMK, GZMB, GNLY, KLRB1, GZMH, KLRK1, PRF1, KLRD1, NKG7

Column: CTM2-12-e1072-s001.xlsx-Sheet1-Unnamed_2
Caption: Supplementary material  Click here for additional data file
Genes (6): LAG3, PDCD1, TIGIT, BTLA, HAVCR2, CTLA4

Column: CTM2-12-e1072-s001.xlsx-Sheet1-Unnamed_3
Caption: Supplementary material  Click here for additional data file
Genes (20): MARCO, TIMP1, CD36, CXCL8, AQP9, CD300E, NAMPT, IL1B, NEXN, PPP1R15A, G0S2, FCN1, LILRA5, CCR2, BCL2A1, S100A8, S100A9, S100A12, VCAN, THBS1

Column: CTM2-12-e1072-s001.xlsx-Sheet1-Unnamed_4
Caption: Supplementary material  Click here for additional data file
Genes (17): NOS2, IRF1, TNF, IRF5, CD80, CXCL10, CXCL9, CD86, CCR7, CXCL11, IL1B, CCL5, IL6, FCGR1A, IL1A, KYNU, CD40

Column: CTM2-12-e1072-s001.xlsx-Sheet1-Unnamed_5
Caption: Supplementary material  Click here for additional data file
Genes (43): MSR1, VEGFB, CCL4, CD200R1, IL1RN, MMP9, FCER2, TGFB3, IL4R, MARCO, CCL18, PDCD1LG2, VEGFD, EGF, VEGFC, CCL17, CTSD, CSF1R, CLEC7A, CCL20, CCL24, VEGFA, VTCN1, CCL22, CTSB, CD276, TNFSF8, ARG1, CD274, FASLG, MMP14, FN1, IRF4, CD163, CCL13, MMP19, LYVE1, CTSA, TNFSF12, MRC1, IL10, TGFB2, TGFB1

Column: CTM2-12-e1072-s001.xlsx-Sheet1-Unnamed_6
Caption: Supplementary material  Click here for additional data file
Genes (185): PSMA8, HLA-DRB3, PSMC2, CALR, PSMB8, SEC24C, CD74, DCTN5, HLA-DRB1, PSMA2, KIF4B, KLC1, CTSD, PSMB11, KIF2A, PSMD8, DYNC1LI1, ACTR10, SNAP23, CANX, PSMD6, CAPZB, CHUK, HLA-DPB1, HLA-DRB5, KIF15, KIF2B, DCTN4, PSMD4, SEC13, PDIA3, PSMB4, CD209, HLA-G, SEC23A, CLTA, NCF1, SH3GL2, DYNC1H1, HLA-DOB, FCGR1A, LGMN, AP1G1, B2M, SLC11A1, KIF5A, IKBKB, RAB7A, PSME2, DYNLL2, PSME3, CTSV, LNPEP, PSMB3, KIF11, PSME4, TAP1, PSMC5, PSMA7, CLTC, PYCARD, AP1M2, HLA-A, KIF3C, AP2B1, BCAP31, PSMA6, CD36, PSMB1, CTSE, RILP, PSME1, CTSL, DNM2, KIFAP3, PSMA5, CLEC4A, CAPZA2, PSMB7, HFE, HLA-DQB1, ERAP1, ERAP2, OSBPL1A, DCTN3, IKBKG, RACGAP1, PSMD3, AP1B1, TRAF6, HLA-DMB, TAP2, HLA-DRB4, ACE, AP2S1, PSMB10, PSMC6, HLA-B, HLA-DMA, DYNC1I1, ACTR1B, FCGR2B, PSMD5, DYNC1I2, ARF1, HLA-DPA1, CTSS, AP1M1, AP2M1, ACTR1A, CAPZA3, KIF4A, IFI30, KLC2, PSMD12, KIF18A, TAPBPL, HLA-F, PSMD13, PSMF1, CTSF, KIF22, PSMD11, DCTN6, SEC24A, KIF26A, KIF2C, HLA-DOA, CYBA, PSMB2, LAG3, PSMC1, PSMA4, AP2A1, PSMC4, PSMA1, KIF3A, HLA-C, SAR1B, HLA-DQA2, KIF3B, MR1, VAMP3, SEC24D, HLA-DQA1, ITGB5, HLA-E, SEC31A, AP2A2, AP1S1, FCER1G, DYNC1LI2, SPTBN2, PSMB9, PSMB6, TAPBP, DYNLL1, CENPE, HLA-DQB2, PSMD10, PSMD7, PSMC3, NCF2, HLA-DRA, CD207, PSMA3, CLEC4M, TREM2, SEC22B, PSMD2, CAPZA1, DCTN2, VAMP8, SEC24B, AP1S2, DCTN1, AP1S3, PSMB5, NCF4, MARCHF1, PSMD9, PSMD1, PSMD14, CYBB, ITGAV

Column: CTM2-12-e1072-s001.xlsx-Sheet1-Unnamed_7
Caption: Supplementary material  Click here for additional data file
Genes (87): MYD88, IRAK3, BIRC2, IL1R1, NFKBIA, IL3RA, AKT2, BAX, CHP2, PPP3CC, TNFSF10, PIK3R1, TP53, TNFRSF1A, MAP3K14, IRAK1, CYCS, PPP3R2, BCL2, ENDOD1, CAPN1, AKT3, BAD, IRAK4, PRKACB, APAF1, DFFB, PRKAR2B, PRKACG, CASP10, AKT1, PPP3R1, ATM, CASP7, RIPK1, CHP1, NFKB1, CASP8, FASLG, ENDOG, PRKACA, IL1A, IL1RAP, PIK3CA, CSF2RB, DFFA, IL3, PRKAR1B, BIRC3, NGF, PIK3CG, TNFRSF10B, TRAF2, AIFM1, CFLAR, IRAK2, PPP3CB, CASP3, BID, IL1B, PIK3R5, FAS, FADD, CASP9, TNFRSF10C, PIK3CB, TNFRSF10A, RELA, CASP6, EXOG, PIK3R2, CHUK, BCL2L1, IKBKB, TNFRSF10D, PIK3CD, NTRK1, IKBKG, PRKX, TNF, XIAP, PIK3R3, PRKAR2A, PRKAR1A, TRADD, PPP3CA, CAPN2

Column: CTM2-12-e1072-s001.xlsx-Sheet1-Unnamed_8
Caption: Supplementary material  Click here for additional data file
Genes (40): TGFBR2, BATF2, GAS6, PSEN1, F2RL1, AGER, CEBPB, CAMK4, AZI2, TGFB1, TREM2, DCSTAMP, TRAF6, RELB, LGALS9, DHRS2, FLT3, AXL, IL4, LYN, ZBTB46, RBPJ, GATA1, SPI1, UBD, BATF3, CCL19, HMGB1, HLA-G, LILRB1, TMEM176A, TMEM176B, LILRB2, CCR7, IRF4, FCGR2B, CSF2, PRTN3, BATF, TRPM2

Column: CTM2-12-e1072-s001.xlsx-Sheet1-Unnamed_9
Caption: Supplementary material  Click here for additional data file
Genes (9): IDO1, CD200, SOCS3, PDCD1LG2, IL4I1, EBI3, SOCS2, CD274, SOCS1

Column: CTM2-12-e1072-s002.docx-0-Gene
Caption: Supplementary material  Click here for additional data file
Genes (6): GRM4, NFIB, MTAP, GLDC, IL33, STN1
